Paper: PMC12768475
Source: Rummagene, which extracts columns of genes from supplementary tables. Genes are given as human symbols even where the study used another organism, and not in the table's order.

Column: ijmm-57-02-05722.nxml-Table_I-miR-205_targets
Genes (5): MICAL2, NOTCH2, PTEN, VEGFA, YAP1
